Gene lists read by software from the paper's tables and supplementary files (Rummagene). Names were converted to human gene symbols, whatever the organism studied; row order is not kept.

Genes (8): PCSK9, MBTPS1, PCSK1, PCSK6, PCSK4, PCSK7, FURIN, PCSK2
Column: fimmu-13-958121.nxml--protein_name_PCSK_nomenclature
Caption: other hand, we intend to provide a brief list of the human (mammalian) enzymes (**Table 1**)  Human (mammalian) proprotein convertase genes and major protein variantsPCSK1PCSK2PCSK3PCSK4PCSK5 shortPC5B, PC6BPCSK6PCSK7PCSK8(rarely used)PCSK9

Paper: PMC9296861
